Paper: PMC12121288
Source: Rummagene, which extracts columns of genes from supplementary tables. Genes are given as human symbols even where the study used another organism, and not in the table's order.

Column: 40779_2025_614_MOESM1_ESM.pdf-1-Antibodies
Genes (9): MMP2 GAPDH ACSL4 GPX4 ALKBH5 TIMP3 SLC7A11 TIMP1 MMP9
